Gene lists read by software from the paper's tables and supplementary files (Rummagene). Names were converted to human gene symbols, whatever the organism studied; row order is not kept.

Genes (20): PALB2, EPCAM, TP53, EGFR, BRIP1, PMS2, BRCA2, RAD51C, RNF43, MSH2, BRCA1, MSH6, RAD50, RAD51D, AR, CHEK2, RET, ATM, BARD1, PTEN
Column: 12967_2025_Article_6096.nxml-Table_3-Genes

Paper: PMC11837408
